Source: Rummagene, which extracts columns of genes from supplementary tables. Genes are given as human symbols even where the study used another organism, and not in the table's order.

Genes (271): ACACA, ACSL3, ACTB, AHCTF1, AHCY, AHCYL1, AKAP11, ALB, ALYREF, ANKLE2, ARCN1, ARFGAP1, ARHGAP1, ARHGAP10, ASB18, ATAD2B, ATL1, ATP6V1H, BCAP31, BTBD7, C2CD2, C2CD2L, CAMLG, CASP14, CC2D1A, CCDC47, CCNB1, CCT5, CCT8, CD2AP, CDKAL1, CEP350, CETN1, CFL1, CHMP4B, CHMP7, CKAP4, CKB, CLINT1, CNBP, CNN2, CNST, COG7, CSNK2B, CTTN, DDRGK1, DDX39A, DDX3X, DDX47, DDX5, DELE1, DEPDC7, DHX37, DNAH11, DNAJC1, DPYSL2, DSG1, DSP, ECPAS, EDC3, EDF1, EEF1A1, EEF2, EFHD2, EIF4B, EIF4G1, EIF4G2, EIF5A2, EMD, ENO1, ESYT1, FAM50B, FASN, FKBP8, FLG2, FLNA, FNDC3A, FSIP2, GALNT5, GAPDH, GARIN3, GGPS1, GOLGA3, GPAT3, GPATCH1, GSPT1, H1-2, H1-6, H2AC12, H2AZ1, H2BC12, HELLS, HNRNPA1, HNRNPA1L2, HNRNPC, HNRNPF, HNRNPK, HSP90AA1, HSP90B1, HSPA1A, HSPD1, HYDIN, IARS2, IGBP1, INF2, IPO7, IRS4, ITGB1, ITIH4, JPH1, JPT2, KDM4C, KNL1, KPNA3, KPNB1, KPRP, KRT1, KRT10, KRT14, KRT16, KRT2, KRT5, KRT6A, KRT9, KTN1, LBR, LDHA, LDHB, LEMD3, LRRC59, LSG1, LYPLA2, MAP1B, MAP2K3, MAP4, MAPRE1, MARCKSL1, MCCC1, MED13L, MMS19, MTDH, MTHFD1, MYLK, MYO6, NAP1L1, NAP1L4, NBAS, NDC1, NME1, NOG, NONO, NOTCH2, NPM1, NPRL3, NRXN3, NUP107, NUP153, NUP50, NUP98, PAK2, PBX4, PC, PCCA, PCDHGA10, PCNP, PDIA6, PHGDH, PI4KA, PKM, PKN1, POLA1, POM121C, POMZP3, PPIA, PPP1CC, PPP1R15B, PRDX2, PRRC2A, PRSS1, PTMA, PTPN1, PWWP3B, RAB3GAP1, RAB3GAP2, RAD51AP2, RANGAP1, RDH10, REEP1, REEP2, REEP4, REEP5, RETREG1, RINT1, RNF121, RPL15, RPL18A, RPL29, RPL30, RPL4, RPL7, RPS10, RTN3, RTN4, S100A7, SCFD1, SCFD2, SEC22B, SEC24B, SERBP1, SFN, SH3RF2, SLF1, SMCHD1, SMCR8, SNAP47, SNCA, SPAG9, SPART, SPATA2, SPRTN, SRP54, SRP68, SRPRA, STIM1, STIM2, STMN1, STX18, SUGP2, SYAP1, SYCP1, SYNRG, SYTL4, TACC1, TAGLN2, TBC1D5, TEX264, TFAP4, TICRR, TMEM263, TMPO, TNPO1, TOR1AIP1, TTC39B, TTK, TUBA1B, TUBA1C, TUBB, TXN, TYW1, UBC, UBQLNL, UBXN4, UBXN8, UGP2, UPF1, UQCRC2, USE1, USP8, VAPA, VAPB, VCAN, VEZT, VIM, VSTM2L, WNK1, XAB2, YWHAE, ZC3HAV1, ZEB1, ZNF208, ZNF652
Column: JCB_202101049_TableS1.xlsx-REPRINT_REEP4_vs_REEP5_NLS-preyGene; JCB_202101049_TableS1.xlsx-REPRINT_REEP4_vs_REEP5-preyGene; JCB_202101049_TableS1.xlsx-REPRINT_REEP4_vs_NLS-preyGene
Caption: Rab3GAP1, Rab3GAP2, and 14-3-3 (Tinti et al., 2012), validating our approach (Fig. 2 D; **Table S1**)  lists full datasets for MS analyses of BioID purification samples and REPRINT outputs  Click here for additional data file

Paper: PMC8656412
